Gene lists read by software from the paper's tables and supplementary files (Rummagene). Names were converted to human gene symbols, whatever the organism studied; row order is not kept.

Genes (1376): GPR42, GPR153, FZD3, GLRB, NME6, PRKCG, KCNAB3, OR2K2, PIP4K2C, KCNB1, MLC1, KCNG2, SPHK2, KCNJ2, LPAR2, EDNRB, AURKA, CDK5, GABRQ, HCAR1, TXK, AK6, CLCN5, OR2J3, KCNIP3, F2R, IKBKG, CACNG4, PTH1R, OR2J2, LATS1, C3AR1, OR7A10, BMX, IRAK2, TNIK, GK, GPR84, GPR183, PRKAG1, ACKR1, PFKM, TRPM4, CDKL5, CACNA2D4, ULK3, STK16, GRK3, P2RY8, SSTR2, OR6B1, MKNK2, GPR17, KCND3, PRKX, GK2, CHUK, KCNE4, OR2A4, MAST3, CSK, GUK1, MVK, OR2L13, NPR2, KALRN, OR1F1, GLRA2, PIP5K1A, KCNJ13, PAK3, PIP4K2B, MAP2K1, PDK3, PIKFYVE, ADRA2B, MST1R, CACNG3, OPN4, ANO6, LPAR4, PRKCI, KCNE2, PRKAA1, CACNG7, CHRND, KCNAB1, HK2, HTR2B, OR8D2, ACKR2, IRAK4, PHKG2, PKD1L2, PRKCA, CDK1, KCNS2, GHRHR, CERK, TNNI3K, CCR8, OR2H1, PINK1, TLK1, MAP3K5, OR51E1, ADGRL2, OR1A1, FES, GALK1, CCR4, COQ8A, TEC, KSR2, CHRM1, DRD3, PEAK1, RXFP2, OPN1SW, MAP2K5, HTR2A, OR10A3, DRD5, MAPK6, DTYMK, ADGRG4, TAS2R9, MET, TMC4, MCOLN2, OR51B2, OPRM1, TRPM2, CLCN3, SCTR, KCNA4, TESK2, F2RL3, PIM1, NTRK3, EPHA7, GPER1, NUAK1, STK10, CATSPER1, GRM5, HKDC1, ROS1, GPR156, TSSK3, MC4R, CACNA2D1, MAPKAPK5, GABRA6, PTAFR, STK33, TRPM3, ADGRF4, HTR1A, CDK13, GPR150, GABBR1, CDK15, GPR85, GRK7, FPR2, MAST2, DCLK2, BMPR2, VIPR2, NME4, EPHB3, FFAR2, S1PR2, PIEZO1, F2RL2, GPR82, DAPK2, HTR1E, PHKA1, AMHR2, GRIN2A, GPR162, KSR1, GABBR2, MARK4, BMPR1A, P2RX2, GPR32, GUCY2D, GPR65, BLK, ERN2, HK1, KCNIP4, NLK, GPR160, TRPC1, LYN, OR51I1, GPR26, PANK4, ASIC1, RYR1, CXCR4, TAS2R3, OR7E24, TTYH3, TRPM6, MRGPRX2, STK26, RPS6KL1, SIK2, CLIC3, IP6K3, RPS6KA2, STK3, CFTR, DYRK2, STK38L, P2RY2, PRKCB, ITPR2, FXYD3, C5AR2, ADGRB1, ETNK2, PAK1, PANX3, RHO, MAP2K6, PTGDR, ETNK1, CDKL3, RYR3, DAPK1, HTR3A, STYK1, KCNN4, MAPKAPK2, ITPKA, PDGFRA, TRPV2, GRID1, VIPR1, FFAR1, GPR39, TRIO, ADRA1A, FLT3, CKM, GPHRB, CACNG1, ALPK1, GRK4, NME5, PDXK, CLCNKB, GUCY2C, TLK2, IP6K2, GABRP, CACNA1C, PIK3CG, IPMK, MAP4K1, DDR2, RPS6KB1, ILK, GPR19, TTYH2, OR51B4, ITPR3, P2RY1, ADGRG2, OXER1, ADGRE1, MAPK4, ADGRG5, SRMS, MAP3K1, KCNK9, PAK5, FGGY, GPR15, GPR50, ADPGK, PTGDR2, MAPK3, CAMKK2, CAMK2B, SCN9A, PNCK, MAPKAPK3, HRH2, GRIK1, KCNC4, HTR1D, ERBB4, MERTK, UTS2R, AK3, ARAF, CCR10, CALCRL, PIK3R4, WNK3, KCNN3, PIK3CA, KDR, ADGRL4, IP6K1, SCN11A, P2RY4, SGK1, NME1, TTBK2, PRKCZ, MAP3K19, TSHR, GPR22, PIEZO2, KCNK15, S1PR5, ROR1, IKBKE, NEK3, NEK9, NMUR2, FN3KRP, TAAR5, PANX1, KCNC3, PKD1L1, CMKLR2, NALCN, LRRC52, ADGRB2, OR11A1, BEST2, NADK2, KCNK3, GRID2, TAS2R13, NTRK2, ADGRF1, KCNQ2, TAS1R2, PKD2, HRH4, CKB, PFKFB1, CACNA1D, CHRM3, GABRB3, TRIB1, TGFBR2, DAPK3, NTRK1, MASTL, SCN3A, FRK, PRLHR, KCNG3, GABRA1, PSKH2, CDK16, GPR78, NEK7, KCNAB2, EPHA5, EPHA6, STK31, TAS2R5, GRIN1, HRH1, KCNK7, EPHB1, DRD1, KCNK12, AXL, MAP2K2, CSNK1A1, VN1R3, CLK4, CKMT2, ADORA1, GRIA3, ADGRE3, HIPK2, P2RX5, GUCY2F, DGUOK, STK24, ACVR1C, FZD9, KCNN1, SCN5A, GABRA3, WNK2, AVPR1B, TAS2R14, INSR, AK5, CHRNB1, LCK, CSNK1G3, DCLK1, GPBAR1, LPAR1, KCNA10, RAF1, ITPK1, NAGK, ITPR1, ROCK2, CLCN7, RPS6KA6, KCNJ9, STKLD1, CHRNA3, CAMK2A, TESK1, PTGFR, TTYH1, PRKD3, CLIC4, TBK1, TAS2R19, KCNN2, GABRR1, KCNMB2, PASK, ACVR2A, SCNN1D, OR1D2, OR1C1, CHRNA1, SRC, SCNN1A, VRK1, GPR21, OR51M1, KCNK2, KCNA5, BUB1B, GALR3, TSSK4, CHRNB2, S1PR3, TBCK, PRKAB1, EPHB4, CLK3, CSNK1G2, NPY5R, ATM, EIF2AK4, COQ8B, MAP3K12, MAP3K2, CYBB, CKMT1A, GRIK3, PRKDC, NEK4, ADGRL1, CHRM4, PFKFB2, CNGA1, OR8B2, GPR171, MAP3K7, VN1R2, CSNK2A2, MUSK, CELSR3, UCK1, MAS1L, GPRC5A, CDKL1, KCNJ8, GPR132, CDC42BPA, TAS2R16, GLP2R, CHRNA5, RYR2, WHR1, CDK2, FZD4, PBK, LATS2, HIPK4, TMC7, CCR2, KCNH5, BEST1, RIPK4, MAP3K8, PIK3CB, EPHB2, MAP3K14, KCNJ4, AGTR1, EPHA4, TSSK2, RPS6KB2, UCKL1, MCHR2, AURKC, CACNA1S, KCNK16, HTR7, BRSK1, ERN1, MCU, ALPK3, LMTK2, GPRC6A, KCNJ5, RXFP1, PTK6, KHK, PANK1, TGFBR1, GRIA1, PANX2, NPBWR2, TTK, ROCK1, ADK, RPS6KA3, MYLK3, ZACN, GCK, OR3A3, NPR1, TMC6, TMC1, KCNV2, OR10C1, NMUR1, LPAR3, KCNT2, GPR3, NIM1K, OR1D5, KCNB2, GRM2, VN1R1, RIPK2, GRM6, STK32A, KCNK1, IKBKB, KCNE1, KCNS1, CDK9, CHKA, BEST3, DGKH, PGK1, CLK1, FN3K, SCNN1B, CHRNA6, CLCN4, FGFR4, PANK2, KIT, PDK4, CDK6, NADK, CDK18, TP53RK, LRRK2, GABRG1, MCOLN3, CLK2, KCNK6, OPRK1, EPHA8, INSRR, OR5H1, TSSK6, TMEM38B, BRSK2, KCNK13, KCNH2, SLC26A1, CACNA1H, CAMKV, FXYD1, OR2W1, MAP4K3, WEE1, GPRC5D, BCKDK, LIMK1, AVPR1A, TRPV5, ULK1, RNASEL, PLLP, CLCA1, ACVR2B, RPS6KC1, ADCK5, PIK3R1, NEK8, HIPK1, GRIN3B, TAS2R4, ADGRE5, OR1J2, HCAR3, MC2R, HK3, CAMK2G, MAPK1, P2RX1, WNK4, PIP5K1B, NPFFR1, TRPA1, GPR18, SCN1B, PANK3, STRADA, MAP3K4, ADRA2C, NME3, TMC2, SBK1, ADCK2, GPR31, EPHA1, KCNMB3, ACVR1, TAS2R10, SCN10A, GABRB2, CHRM5, CXCR6, RIPK3, FPR1, CACNB4, CACNA1I, TMEM63A, CLCN2, AVPR2, MTNR1B, CNGA3, MATK, TAS2R39, CAMK1G, OR10A5, CRHR2, SSTR4, IRAK3, RGR, SSTR1, CXCR1, PDK2, PCK1, HCN3, OR1J4, SCN1A, PRKCQ, VN1R5, RPS6KA1, NTSR1, PRKCE, ADGRB3, TAS2R1, OR51I2, MAP2K7, OR7A5, FXYD6, RET, OR10H2, GPR62, OR10A4, CCR7, NEK5, NPY2R, GRM3, STK40, MAST1, HCN2, VRK3, PROKR2, SNRK, OR2B2, MAP4K4, EIF2AK1, XCR1, P2RY6, NEK10, ADGRD2, ITPKB, HTR1F, CACNA1G, BRS3, HTR5A, GRPR, TYRO3, PDGFRB, CDK10, GSK3A, GABRR3, CSNK2A1, MELK, BDKRB2, MAPK10, MLKL, SCN2A, CHEK1, OXSR1, STK17A, PFKL, KCND1, KCNJ14, SCN7A, OR10D3, CDC42BPG, GPR63, IRAK1, CACNA1E, KCNJ6, GALR2, ADORA3, DRD4, CHKB, CDK19, SUCNR1, KCNA3, CRHR1, FSHR, CACNG8, TPCN1, TAS2R50, OR51E2, LRRC55, CYSLTR2, GRM8, PRP4K, CACNA2D2, EIF2AK2, ADRA1B, TACR1, GCGR, CXCR3, PIP5K1C, MINK1, BMPR1B, ADCYAP1R1, OR1Q1, JAK1, CACNG5, ALPK2, PTK2, OR1A2, PRKCH, CAMKK1, MOK, P2RY13, MAK, ADGRL3, TRPM7, TAAR1, TRPV3, CHRNB3, FZD1, KCNG1, ADGRG1, DRD2, HCRTR2, GABRR2, OPRL1, CSNK2B, STK36, OR4D2, SSTR5, OR2C1, PAK4, ADGRA3, LIMK2, PRKCD, KCNH8, NEK2, TPK1, MLNR, CCR1, OR2B3, GABRD, MAP3K6, KCNMB4, MRGPRX3, TMEM38A, OR6A2, KCNQ5, LTB4R, KCNV1, OR8D1, PXK, TAS2R41, SPHK1, ASIC5, GLRA1, STRADB, PDPK1, SGK2, RIOK3, QRFPR, GPR25, EDNRA, CYSLTR1, EPHA3, FGFR1, RXFP3, BMP2K, KCNIP2, STK39, OR2B6, GPR173, PSKH1, FGFR3, CHRNB4, APLNR, OR7A17, C5AR1, P2RX4, GRIN2C, OR7D2, ADGRE2, PRKG2, SYK, MAP3K13, OR2H2, P2RX3, PAN3, NMRK1, KCNU1, FXYD7, MAPK9, TNK2, ADGRG3, FYN, TAAR8, PTGER1, ALK, GPR107, TACR2, GPR157, CLCN1, OPN3, CNR1, PTGER2, CATSPER3, CLCC1, GABRA5, CMPK2, TAS2R38, PIP4K2A, HCN4, OR2F1, TAS1R1, MCHR1, TAAR2, KCNK17, SCN2B, GALK2, CLIC5, LGR5, CDK8, PKM, DYRK1B, CAMK4, FZD2, SIK3, OR8G1, HTR3B, KCNA2, CSNK1E, OR52D1, LRRK1, TRPM8, OR2L2, OR14J1, BDKRB1, ADGRF5, TRPM1, CNGB1, IGF1R, TEX14, MRGPRF, KCNMB1, OR1G1, RBKS, GPR174, ADRA1D, CCR6, CLCN6, PLK5, VRK2, CNGB3, STK38, FZD6, KCNJ3, TK1, GRIA2, NEK6, OR52A1, GPR146, SCYL1, OR2C3, ADGRG7, PDK1, JAK2, STK11, MYLK2, SMO, OR51B5, CCR9, HIPK3, OR2F2, P2RX6, GLP1R, HTR3C, KCNJ1, TMEM63B, PRKACG, OR2M4, GPRC5B, GPR141, KCNC1, MTOR, MRGPRX1, CCR5, MYO3A, CACNB3, BRAF, LGR4, OPRD1, OR1I1, TTN, PKN1, PTK2B, ULK2, TAOK1, LMTK1, KCNA1, TRHR, GPR35, CCR3, GPR61, HCK, TAF1, EFNA1, CDK14, KCNQ4, DCK, TPCN2, PIK3C2G, WNK1, OR1E2, PRKG1, STK32B, MAP3K11, FPR3, TRPV4, AAK1, GRK1, FASTK, OXGR1, OR10J1, MAPK7, NEK11, STK35, DYRK4, PKN3, CACNG2, DGKA, GRIN2B, PRKACB, DSTYK, TACR3, SCN4B, HTR4, LGR6, OXTR, GRIA4, MARK1, GPR101, DGKQ, GPR37, AKT2, PGK2, RIOK2, CASR, HUNK, MAPK14, GABRG2, SRPK2, ACKR5, TAAR9, AK2, KCNJ15, HTR2C, PTGER4, OR5V1, GPR27, ADORA2B, CHEK2, MAP3K15, KCNH4, TAOK2, PRKAA2, CHRNA10, CACNA2D3, GNRHR, SRPK1, KCNIP1, OR10H1, OR5P3, SCN3B, CLIC2, KCNE3, CLIC6, KCND2, CACNA1F, EPHA2, GSK3B, POMK, ITPKC, ATR, KCNJ10, GRK5, MAPK15, GRIN2D, MAP3K3, GK5, OR8B8, PKDREJ, TK2, GPR52, OR5I1, NRK, PKLR, GRK6, CAMK2D, FXYD5, MC3R, CDC7, KCNMA1, GPR87, ADGRD1, PI4KB, MC1R, GRK2, CACNG6, CALCR, STK25, GPR34, OR1E1, MTNR1A, CXCR2, PI4K2A, PHKG1, PLK4, OR3A2, ACKR4, MKNK1, PTGIR, TRIB3, LHCGR, KCNT1, TRIB2, ABL1, KCNQ1, STK17B, PIK3C3, KCNG4, MAPK8, MARK2, AK9, HVCN1, TMEM63C, OBSCN, LTK, HTR6, CDK7, YES1, SSTR3, TRPM5, BEST4, PRKRA, PFKFB3, SLC26A6, FZD10, LTB4R2, NPBWR1, TTBK1, DCLK3, HRH3, ITK, GPR20, CDK17, EGFR, CASK, KCNC2, TAOK3, OR13C4, CMPK1, MAP4K2, CLCA2, P2RX7, ERBB2, GPR45, CHRM2, ASIC2, TAB1, ACVR1B, OR4D1, LPAR5, OR5P2, CCRL2, OR51B6, P2RY12, ACKR3, UHMK1, GPR137, RPS6KA4, ASIC4, TSSK1B, MAPK11, FXYD4, OR5L2, TRPC3, GRIN3A, TMC8, ADGRG6, PTK7, ADRB3, ACVRL1, TMC5, LRRC38, OR3A1, GPR135, GIPR, GPR161, ABL2, RIOK1, DMPK, AURKB, CDKL2, NUAK2, CHRNA2, TRPC7, TRPC4, ADGRV1, GPR83, FGFR2, RIPK1, PRKD2, OPN5, MYLK4, PLK3, ADCK1, MAST4, PKD2L1, GABRB1, TRPC6, GK3, TPRA1, LPAR6, TRPC5, KCNS3, PKN2, PIM3, OR10H3, SHPK, GPR143, CNGA4, MC5R, MOS, PRPS1, CSF1R, P2RY14, AK8, GPR88, GHSR, KCNH1, PAK2, CNR2, NPY1R, HTR1B, SCYL3, AKT1, TEK, S1PR1, CACNA1B, GRM4, ROR2, GRIK2, ANO2, BTK, CAMK1, PDIK1L, TMEM37, PRKACA, NEK1, TBXA2R, GPHRA, GPR75, GABRA2, GRIK5, STK32C, PIK3C2B, PRPS1L1, ADRB2, GPR6, GPR12, CHRNA4, CCKAR, PLK2, AKT3, FLT1, TYK2, SLK, NPFFR2, FCSK, GABRA4, DYRK1A, OR12D3, RYK, FLT4, PHKA2, PCK2, PIK3C2A, KCNJ16, PKD2L2, MRGPRX4, ANO1, KCNK5, GPRC5C, NMRK2, PSTK, CALHM3, TAS2R8, CSNK1G1, GAK, KISS1R, KCNJ11, VN1R4, GPR68, MAP2K4, MAP3K10, KCNH7, TNK1, ADGRA1, RRH, EPHA10, KCNF1, CLCA4, DYRK3, PFKP, MAPK12, PLK1, MAPK13, NRBP1, ADGRA2, CX3CR1, EIF2AK3, KCNH6, PTH2R, AK1, ADGRF3, HCN1, SCN4A, CALHM1, FER, GPR55, GALR1, SIK1, TAS2R7, RPS6KA5, CDC42BPB, KCNQ3, GPR158, CDK11A, CACNB1, PI4KA, FZD7, ADRA2A, OR12D2, F2RL1, ERBB3, CMKLR1, FGR, SCYL2, MYO3B, GRIK4, SRPK3, CHRNG, OR7C2, CXCR5, GLRA3, GLYCTK, OR7C1, CALHM2, TRPV6, FFAR4, ULK4, CLIC1, GRM1, ZAP70, PRPS2, OR5K1, LMTK3, SCNN1G, PTGER3, STK4, CAMK1D, MAP3K9, CDK20, CSNK1D, CELSR2, MYLK, PKMYT1, TIE1, GPR4, OR2S2, IDNK, KCNK10, CACNB2, HCRTR1, TAS2R40, EPHB6, NTSR2, CELSR1, AGTR2, GPR176, ADRB1, BUB1, SCN8A, JAK3, KCNA7, MARK3, PKDCC, P2RY10, OR5J2, MAS1, ORAI1, PIM2, NMBR, XYLB, FZD5, GABRG3, MAP4K5, KCNK4, MCOLN1, KCNA6, CHRNE, CHRNA9, CDK4, PIK3CD, CCKBR, KCNH3, CDK12, GPR37L1, PAK6, PRKD1, S1PR4
Column: Table1.xlsx-S10_E1-Symbol; Table1.xlsx-S10_E11-Symbol; Table1.xlsx-S10_E12-Symbol; Table1.xlsx-S10_E17-Symbol; Table1.xlsx-S10_E21-Symbol

Genes (778): ACVR1B, CDK16, PTGDR, EGFR, HTR1B, ACVRL1, PIP4K2C, FPR2, GPR6, PIK3C2G, ITPK1, HCRTR2, BRAF, MYO3A, ITPR1, IRAK2, CSNK1G1, GPR20, NME6, GPRC5C, GRID2, MAPK14, KCNJ9, PFKFB2, FASTK, PDK2, RPS6KA2, ERN1, FZD1, LRRK2, SNRK, TACR1, CCR8, SGK3, KCNK5, FZD4, IKBKE, LPAR5, TRPM5, S1PR2, CDK12, RYK, ACKR2, GLP2R, MARK3, BUB1, P2RX6, TACR2, IKBKG, P2RY2, MUSK, CAMK2B, ITPKC, PIK3CB, KCNAB3, MAPK3, PRKD1, CHEK2, OR2K2, GRM4, ITPKB, WEE1, PRKAA1, KCNMB3, PRKACA, CDK17, DYRK4, KCND2, GPR52, NEK9, BMPR1A, KCNT2, BMPR1B, TRPM2, AK2, MAPKAPK5, EIF2AK2, SGK1, CNGB3, TXK, CDK9, HIPK2, CACNB3, AKT1, GPR137, EIF2AK1, PTGER1, KCNJ16, TRPV1, CYBB, MAP3K6, CELSR1, RIOK3, TRIB3, ADGRD1, GABRB3, MTNR1B, AVPR1B, CDK20, NMUR2, ERBB3, SHPK, DYRK1B, GPR37, PAK6, KCNA6, INSR, ADRA1A, RIOK2, ILK, EPHA8, HCAR3, TAOK1, MAP2K2, GPR45, EPHA4, OPN1SW, MAP4K5, TTBK2, COQ8A, P2RY1, AXL, GALK1, CLCNKB, CDK1, LRRC55, PRKG1, ADRA2B, BDKRB1, GIPR, CHRNA6, HRH3, TLK2, GPR183, ATR, MKNK1, ETNK2, SRPK1, CYSLTR1, CXCR4, OR13C4, ADORA2A, CNGA3, ADGRE2, TRPC1, YES1, CAMKK2, CXCR6, GPR50, MAP3K13, TRHR, KCNH3, NADK, PRKCZ, PLLP, CACNA1S, MAPK7, TNNI3K, TAS2R16, PDGFRB, RPS6KB2, MC5R, CSNK2A2, NPY5R, CHRNB2, ITK, CNR1, OR5I1, OR6A2, EEF2K, HCN2, PI4K2A, KALRN, RYR1, ASIC3, CAMK1D, GRIN2D, CACNA1H, KCNMA1, TMEM38A, TYK2, PIP4K2A, OR7A5, SCN2B, HTR1D, OR5L2, OR2S2, KCNE2, CLK1, KCNN3, MARK1, STK39, RIPK2, OR10A3, IGF1R, LPAR1, CRHR2, BMPR2, DTYMK, STK38, DCK, OR7E24, STK38L, GABRR1, S1PR4, SLK, NLK, SLC26A1, MAP2K1, F2RL3, TPCN1, GPR37L1, EFNA1, PI4KB, GABRP, STK36, RAF1, PEAK1, HTR7, PDXK, TMC6, CDC42BPG, MCU, GPR32, VRK1, MOK, GPR83, NPBWR2, STK17A, MARK2, HTR6, GPRC5D, CLCN3, CAMK2A, SCYL2, GRIA3, EPHB3, OXTR, GABRB1, ADCK1, TPCN2, RPS6KA6, PIP4K2B, GRM6, TAS2R3, CHRNB3, MAST1, CDK14, IRAK4, CHRND, KCNK13, GK, KCNK15, CDK13, TRPM4, GPR132, FZD10, ACVR1, CIT, P2RY4, MINK1, CHRNA1, TAB1, CAMK1, PRKAG1, BTK, CMKLR2, FLT4, GCK, RIPK3, MAP4K4, GPR162, PTK7, KCNJ14, PLK2, SPEG, XCR1, GABRB2, STK26, FFAR3, PIP5K1A, WNK1, GPR135, CSNK1E, NTSR1, NEK7, ULK4, ERBB2, CDK19, TTK, BMP2K, FFAR1, PRKACB, NTRK1, SYK, VN1R1, OR10D3, KCNA10, GPR21, ADRA2A, GUCY2C, CERK, SCNN1A, SPHK2, ITPR3, CHKA, CDKL5, TAOK2, CLCA4, PIK3C2A, NEK1, OR1J2, KSR1, TACR3, ADGRL2, PIK3CA, HKDC1, AVPR2, HTR1E, MAP4K3, ATM, OR10H3, CACNA1B, PAK1, KCNK3, ABL2, CHRM5, LATS1, CCR2, RHO, CKM, KHK, FXYD5, TAS2R5, KCNH7, TAF1, PIK3R4, GRIN2C, ACVR2B, MAST3, KDR, CSNK1D, TTN, GPR65, FES, IRAK3, FLT3, NEK4, ADGRB3, GPR25, KCNK1, HK2, GPR157, TRPM3, BUB1B, ADK, GABRA5, GRM7, GRK3, GPR22, AVPR1A, MAP3K12, RXFP3, PRKCE, PLK1, LPAR3, JAK3, OPRK1, GPR27, KCNE3, PKD2L2, CACNA1E, KCNIP3, PTK2B, OR1J4, GRK1, LATS2, GPR17, VIPR2, AKT3, CXCR3, CHRNB1, PHKA2, KCNA1, CRHR1, CDK8, RPS6KA3, KCNQ2, OPN3, OPRL1, MAP2K5, GALR1, CACNA1C, ACKR3, PXK, VRK2, GPR68, GPR160, KCNG2, NME4, VRK3, KCNMB4, ERBB4, CCR7, GALR2, TMEM37, ETNK1, ADRB2, RRH, KCNH4, ADRB1, EPHB6, AURKB, CASR, SCYL1, KCNK6, GLRA3, AK4, GRIN2A, MAPK13, KCNK10, GPR75, PIM1, RET, TMC7, CHKB, NTRK3, OR1F1, HCRTR1, CACNA2D2, ALPK1, DAPK2, PLK4, SLC26A6, F2RL1, PRKDC, GRIA1, ADGRV1, P2RY10, CDK3, P2RX2, PANK4, HTR3B, TESK2, P2RX1, CSNK2A1, MAPK11, ABL1, DRD4, SMO, LPAR2, P2RX5, NPR1, NRBP1, CACNB1, DCLK2, OR2C1, KCNJ1, MAP2K3, PIKFYVE, DSTYK, OR1D2, CACNB2, MST1R, CCR9, MC4R, MAP3K1, NPFFR2, NME5, ACVR2A, CDK5, LMTK2, CCRL2, PFKL, ADGRL1, PRKCQ, GRIN3A, FPR3, ADRA1B, NTRK2, HCN3, CLIC3, NPY2R, PKN2, TRPC6, MAS1, DGKQ, TBXA2R, ANO1, F2RL2, GRIA4, GABRA2, CHRNE, CALHM2, TRIB1, MRGPRF, SCN8A, CACNA2D1, PFKM, CYSLTR2, GSK3A, ADGRD2, MAP3K14, TGFBR2, NAGK, MAPK1, NEK6, TBCK, FYN, CLCN7, EPHA1, AAK1, KCNE1, KCNJ3, TNK2, CACNG3, GRM2, PSKH1, PBK, NPY1R, PRKD2, DAPK1, CDKL2, AKT2, BLK, EPHB4, INSRR, GPR85, STK11, GRIK5, HK3, ROR1, MELK, GRIK1, ASIC1, JAK1, ADRA2C, TAAR5, DYRK3, AURKC, ULK1, NMRK1, TYRO3, GPR34, CDK2, BCKDK, KIT, TRPC3, MAP4K2, AK5, PRKAA2, MATK, PRKCB, CKB, PIK3C2B, ITPKA, HCN4, NPFFR1, CDKL3, NPBWR1, MKNK2, FFAR2, FLT1, OR1D5, ADCYAP1R1, PASK, PRKD3, IP6K2, TRIB2, NME3, PIP5K1C, IP6K1, GK2, KCNAB2, OR5K1, PHKA1, PTGER2, PGK1, BDKRB2, CDC7, TK1, GALK2, PANK3, MAST4, KCNJ15, ZAP70, SCNN1G, FZD9, FPR1, LIMK2, OR12D2, CCR10, PRKCH, LIMK1, HTR2B, CACNA1G, DCLK1, AURKA, OR2H2, PAK5, PIK3CD, FGGY, CHRNA4, FZD7, CDK6, RPS6KC1, MET, PRP4K, SMG1, RPS6KA1, AK1, PDPK1, VIPR1, SIK2, MOS, CHRNA7, PANK2, OR11A1, PFKFB1, PRKACG, MAP3K2, PIEZO1, GRM8, GSK3B, FGFR3, CSF1R, ADRA1D, C3AR1, STK40, CHUK, MAP3K3, GALR3, PTK2, SCYL3, GUCY2F, COQ8B, HTR1A, GPR15, BEST1, OR7C1, STK4, GRK2, OR2M4, MAP3K7, PRKCD, LTB4R, PKM, CAMK2G, TRPM7, LGR5, NMUR1, CACNA2D4, PRKRA, RPS6KA5, STK17B, GPR161, GRIK2, GCGR, GABRA4, MAP3K5, MAPK10, FZD3, DMPK, MAP2K6, BMX, CCKAR, MAP2K7, UHMK1, PKMYT1, TAAR2, CSNK1A1, MAPKAPK3, CLIC4, DAPK3, SSTR4, BRSK2, CLK2, CDK7, GPR176, OR7A17, ACKR5, LPAR4, KCNJ12, CLCN2, IKBKB, KCND3, CCKBR, GPR173, GPR107, MLNR, NEK2, GPR4, MAP2K4, TGFBR1, RPS6KB1, CHRM1, GRID1, MCOLN1, STK32B, TMEM63B, ARAF, TESK1, AGTR2, PIP5K1B, PRKCG, CDC42BPB, JAK2, LGR6, NTSR2, LYN, CACNB4, RPS6KA4, GPR84, TRPM6, CLK3, PKLR, GRK6, OBSCN, CSNK1G3, OR2L2, NME2, FGFR1, KCNJ2, SCNN1B, CDK4, KCNH1, RGR, EPHA3, MTOR, STK10, CFTR, RPS6KL1, C5AR2, TAOK3, ADGRF1, CCR1, CLIC1, CLCN5, NEK11, MC2R, PRKAB1, EPHB1, CLCN4, PRKCA, SRPK2, FZD6, PKN3, KCNJ10, HUNK, TPK1, CCR3, CX3CR1, MAP3K11, PKN1, APLNR, WNK2, PFKFB3, GRIN2B, CHRM2, TBK1, CDK18, TRPV2, TLK1, UCK2, PTGER4, GUK1, CXCR1, GABRA3, FER, GABRA6, GHSR, HIPK3, GPR3, PHKG2, FRK, CDC42BPA, HCN1, KCNK7
Column: Table1.xlsx-S10_E2-Symbol

Genes (558): ALPK1, AVPR1A, DGKA, ITPKC, DAPK2, GRIA1, ITPKA, CACNG4, RPS6KB2, CELSR3, NPR2, CLCN3, TK1, RYR1, PRKX, MAP3K5, PRKAA1, PDK4, P2RX4, CNGA1, SYK, IRAK2, AAK1, CDC42BPA, MAST3, PRKAB1, PDK2, PRKACA, MAPK13, SCN1B, SRPK1, NME3, GRIN2A, ATR, TPK1, ADORA2B, KCNQ1, CCR8, GABRB3, OBSCN, DDR1, HCN3, RPS6KB1, TAOK1, EIF2AK3, MAPKAPK5, KCNAB1, PIK3C3, MAP3K1, FZD2, GABRG2, GALR2, CSNK2A1, KCNK3, WEE1, CLIC5, NEK7, MCHR2, CAMK4, C3AR1, TMC6, PIK3R4, AK1, IKBKB, PTGER2, ADCYAP1R1, FSHR, ACVR1, IRAK4, PLK2, FGFR1, TK2, MAP3K8, P2RY1, UCK2, GRPR, CSNK1G3, CAMK2D, CLK4, KCNK7, P2RY6, HTR6, CDC42BPG, VRK1, PRKAG1, TNIK, CMKLR1, GPR65, GPR18, CDK3, CHRND, NPFFR2, RIPK2, HRH1, ULK3, KCNMB1, GABRG3, MAP4K1, KCNA3, DYRK1A, KCNA5, OXTR, KALRN, CNR1, SCN3B, OR2S2, GPR19, GUK1, PRKG2, TRPM7, GPR75, TESK2, FXYD5, LIMK1, P2RY2, PIK3C2G, CACNA1D, GRIK5, KCNJ4, PLK4, PFKL, FES, PIP5K1A, AKT1, ADCK2, VIPR1, CSK, GSK3B, ITPKB, TYRO3, DRD2, BCKDK, KIT, BMPR1A, GPR176, FPR1, CDK4, SCN4A, CFTR, PKD2, CSNK1A1, CASK, IKBKE, PIP4K2A, PKN3, PXK, VRK3, KCNJ15, ERBB2, FZD4, ACVR1B, PLK3, SUCNR1, GK2, OR51E1, UCKL1, PTAFR, CX3CR1, BUB1, TBXA2R, HTR1D, GPR6, PRKD2, PDGFRA, ULK1, HK3, TACR1, P2RX1, GPRC5C, NEK2, CSNK2B, MARK4, FYN, NME4, CLCN5, MAP3K9, CACNA1F, PRKD1, DRD4, DDR2, HCRTR1, PIK3C2B, KCNT1, AGTR2, GPR132, PTGFR, ILK, PANX1, TRPM2, CXCR4, ADRA2C, GSK3A, STK11, STK25, DAPK1, CAMK2G, FASTK, PTH2R, PRKDC, MAST2, P2RY10, GABRD, OR51E2, GRIK3, STK32B, HCN2, TRIO, CHRNA5, MAK, CDK8, RIPK3, PHKG2, PRKACG, CACNG1, MAP3K10, STK17B, GRM5, DYRK1B, KCNN4, PTK2B, STK36, RPS6KC1, STK39, SCN2B, STK38, TYK2, GPHRB, STK40, CACNA2D2, STK33, TRIB2, PIK3CA, GABRB1, CLCN7, PKN1, DYRK3, CXCR6, LIMK2, EPHB6, CLCN6, TRIB1, CACNG3, HIPK1, WHR1, CDK5, RXFP1, KCNG1, DCLK1, WNK2, NME6, TAOK3, GABBR1, HTR5A, TRPC1, CLIC3, KHK, KCNJ10, STYK1, MAPK14, ALPK3, PGK1, CHEK1, LYN, MAPK9, CACNA1I, NTRK1, CCR9, ULK2, CYSLTR1, ACVR2B, MAP2K5, TRPM4, KCNA6, KCNK9, GK, STK10, TRPV5, PAK3, SRPK2, TAS2R1, NEK6, ABL1, PI4K2A, CLK3, ITPR3, AK2, DTYMK, TNK2, PDIK1L, TIE1, ACVR2A, MAP3K3, PIK3C2A, PIK3R1, NRBP1, KCNF1, CLCN4, DAPK3, KCNAB3, P2RY14, CYBB, F2RL1, TTYH1, TAOK2, GALK1, OXSR1, CHKA, INSR, GLP1R, VRK2, BMP2K, SSTR3, SRPK3, SCNN1B, MAP2K4, GPR27, KCNQ5, MAP2K2, MET, NADK, KCNS3, RPS6KA1, CSNK1E, MAP2K3, CLK1, CACNB2, GPR17, IKBKG, GRIN3A, CHRNA3, KCNA4, GPR171, GABRE, PIK3CD, CLK2, UCK1, PRKCI, DYRK2, ETNK2, DCK, PKN2, STK24, MARK3, EIF2AK2, FLT3, BMPR1B, RPS6KA4, AMHR2, GRIN2B, ADORA2A, CLCNKA, CSNK1D, RAF1, BRSK2, MC1R, MAPKAPK3, GPR68, P2RX3, P2RX5, DRD5, KCNK6, GALR3, BRAF, NRBP2, MAP3K11, MAPK8, CLCN2, TLK1, PIM2, RBKS, FFAR2, SGK2, OR2V2, GAK, KCNA1, EPHA1, KCNV1, ROCK1, RYK, AURKB, CHKB, TRPM1, HTR3A, PAK6, ROR2, PDXK, AKT3, GRK6, MLC1, PAK2, CIT, PTGDR, PANK4, KCNE3, KCNH2, IRAK1, KCNH3, SPHK1, PDPK1, EPHB4, HIPK3, PFKFB3, TRPV4, CDKL5, GPR35, MAP3K2, CELSR2, ROCK2, PDK3, MAP3K14, PRPS2, PI4KA, GPR107, MAP3K13, PFKM, STK3, PRPS1, PDGFRB, FLT1, CLCN1, PRKCD, PI4KB, PTK7, KCNS1, CLIC2, ETNK1, KCNIP2, CACNA2D3, STK17A, PAK1, CDKL3, PDK1, AURKA, CHRM5, PRKACB, SCTR, GPR143, PIP4K2B, SCYL2, CHRNG, FXYD6, CALCRL, ITPK1, PTGER3, BTK, OPRM1, CCRL2, NPR1, MAST4, PFKFB1, KCNH6, CLCC1, EDNRB, CHUK, MAP4K4, PKLR, CAMK2A, PRP4K, CHRNB1, STK16, TLK2, MINK1, TTN, CSF1R, HRH2, TBK1, SGK3, PIP5K1B, EGFR, DRD3, FZD1, TNK1, AGTR1, LTB4R, MAST1, FZD6, CKM, CACNA1B, HIPK2, JAK3, MYLK, KCNJ2, NTRK3, PHKA2, CERK, ROR1, MAPK7, PIM1, GABRR1, NLK, SCNN1A, NME1, EFNA1, TESK1, TMEM63A, OR11A1, SPEG, YES1, GRIA4, CAMK2B, CYSLTR2, PTGER4, PRKG1, DYRK4, AVPR2, CHEK2, ADK, TRPV2, SRC, MC4R, MAP3K4, GPR173, TTBK2, HK1, KCNAB2, MKNK2, NME2, PRKCH, CSNK2A2, EPHA2, CACNB1, GALK2, KCNMA1, LCK, GPR160, MARK2, NPY5R, KCNH4, LATS2, MC3R, FZD7, FXYD1, RPS6KA5, CCR1, NEK9, MAPK4, GRK5, P2RY11, JAK1, XYLB, TSHR, ITPR1, PLLP, STK38L, RXFP3, GABRA3, PRKRA, RIOK3, CACNG2, PRKD3, CACNG6, MAP2K1, ADRA2A, GPR3, HRH3, PINK1, EPHB3, GPR158
Column: Table1.xlsx-S10_E3-Symbol

Genes (962): TRHR, ERBB2, EPHB1, GPR142, MAP3K6, KCNG1, KCNMB1, ACVR2A, OR5K2, ITK, OR51E2, STRADB, SPHK2, ADCK1, GPR19, STK33, MAP3K1, KALRN, OR2AG2, EPHA6, P2RY1, CCR6, ILK, GABRB3, ROCK1, KCNQ2, S1PR1, MAP4K4, FZD5, MAPK3, KCNG4, GPR149, CHRNA5, CHRNA10, ROS1, MAP4K2, PIP5K1C, CAMKK1, NEK7, CDK19, KCNQ4, CLCN7, MAPK4, NPR2, OXTR, OR4A15, GLYCTK, CLK1, GRIK1, LRRC26, P2RY10, GRIN2B, TK1, MAP2K5, MASTL, MYO3B, OR2L3, LGR6, KCNMA1, AK2, GPR174, JAK2, NME2, P2RX3, IP6K2, CHRNE, OR51T1, EIF2AK4, FCSK, TSHR, NUAK1, MAP2K3, FGR, CATSPER1, NLK, OXER1, KCNK13, KCNMB2, FGGY, SHPK, ADRA2A, GPR141, GPR82, TMC5, CYBB, PIP5K1A, CACNB2, ADGRA1, KCNH2, OR5H2, OR4D2, GPR132, OR2A1, RPS6KA4, CCR5, TAS2R10, CLIC1, GPR119, MAP2K7, SGK1, OR2AG1, ADCK2, STK10, MAPK6, ACKR2, CKB, TMC2, KCNMB4, TTYH2, CXCR4, AAK1, FZD3, CHRNA6, CAMK1G, PANX2, SBK1, GPR34, P2RY13, TBCK, GPR55, AK3, GSK3A, STK16, KSR2, STK3, SCYL2, CLIC3, CACNA2D2, P2RY8, ACKR1, SRC, PTAFR, OR5K4, WNK1, YES1, OR1L1, PANK4, MAP3K9, CDK11A, CXCR6, OR52K1, CACNG2, MAP3K11, PGK1, HRH1, TEK, HIPK1, PIK3CD, OR51B5, MAPK15, MAP3K8, OPRM1, STK26, ADGRE1, LTK, F2RL1, DRD2, KCNJ16, KCNN1, GPR65, KCNH3, NTRK1, FXYD5, MARK4, TYRO3, CSNK2A1, STK4, OR4C6, OR1J1, OR4D1, XCR1, RIPK1, COQ8B, GRK6, BRSK1, TGFBR1, GABRA5, FZD6, CACNA1E, MAP4K5, TTK, PIK3C3, GK2, PLK1, OR2T1, GPR146, PANK1, RIPK2, PIP4K2B, IRAK3, ADGRG3, VIPR1, CCR4, GPR143, FN3KRP, EPHA8, OR4D10, GPR84, MAP4K1, CCR1, LRRK2, MAST2, CDK13, CDK3, OR11H12, TPCN1, MAP2K2, ALK, TAAR8, PIK3C2B, IDNK, TRPC7, MCHR2, PTGFR, NPSR1, KCNH8, ASIC1, PAN3, PIM2, SCNN1B, CASK, PKN3, MYLK, HCN4, PBK, DYRK4, FZD2, PRKCZ, PTH2R, TLK2, PRPS1L1, NADK, FPR2, FFAR2, TAOK1, P2RY14, TRIB3, LCK, OR4B1, TBK1, CSNK1A1, KCNA3, SCYL1, TMEM38B, OR2M3, CHRNA4, MAP3K7, CDK9, UCK1, PKD2L2, NTRK2, KCNE1, SCNN1A, LPAR4, PDXK, RYK, FLT3, CXCR2, EIF2AK3, OR51D1, MAPK7, ADGRE3, RPS6KA2, UHMK1, PKD2, GK5, NTSR1, BLK, PRKCD, OR11A1, GSK3B, PI4K2A, CDK4, PTGER2, TNIK, EIF2AK2, TRPA1, GRID2, NMUR1, GPR21, PRKACA, NEK1, KCNJ2, MAPK10, MAP3K10, PIK3CB, F2RL3, OR2T12, PIP4K2A, LGR5, DTYMK, DYRK3, CHRNA3, AURKA, FZD10, RPS6KC1, GPR35, INSR, STK11, ASIC3, CAMKK2, CDK2, DCK, STK25, OR7G2, ATM, TAOK2, CAMK4, CERK, STYK1, CMKLR1, KCNK6, GPBAR1, HCAR2, TRPC5, IP6K1, MARK3, OR10K2, CNR1, WEE1, CDK5, ALPK1, CHEK1, CLCC1, SSTR2, HVCN1, PIEZO2, IRAK4, KCND3, OR4M1, CACNA1B, MCOLN1, STK38, STK36, TRPC6, PTK2B, TRPC1, CSNK2B, EFNA1, TRPV1, PFKP, GPRC5C, TRPM7, HIPK2, OR2AK2, CLK4, TACR1, HTR1E, CCR9, ITPR2, PKMYT1, PIP5K1B, GALK1, STK32B, PKD2L1, WHR1, OR10G7, MELK, KCNK7, QRFPR, ADGRE5, MTOR, DRD3, OR2H2, PRKCB, DGKQ, AURKB, PDPK1, PLLP, MCU, NME6, PIK3R4, MC1R, ACVR1B, OR2T33, TAS2R4, FXYD1, KCNG2, PIK3C2A, NEK2, PRKG1, PRKDC, MRGPRF, ADPGK, ADGRB1, CYSLTR1, SRPK3, MAPKAPK2, OR13C9, ADRA2B, EPHA1, KCNK10, CAMK1D, NEK6, PANX3, C5AR1, GABRB1, PHKG2, BRAF, GPR160, MAPKAPK5, TPCN2, HIPK3, MAP3K3, CDKL1, FLT4, CNGB1, HKDC1, UCKL1, GPR137, ITPKB, ADGRF3, OR8K5, SLC26A6, CHEK2, MRGPRX2, EPHB3, PTGDR2, ADRA1A, PDIK1L, SMG1, OR2T11, LYN, LMTK2, CDK10, ADCK5, OR1N1, RPS6KL1, GUCY2D, FZD1, JAK1, POMK, CMPK2, MYLK2, PDGFRB, TAS2R38, ADGRG2, ADORA1, GK, LPAR6, SUCNR1, CACNA2D4, OR6C74, RNASEL, PHKA1, KCNS1, CLCN6, HTR3C, C3AR1, TTYH1, CMPK1, KHK, CLIC2, CHKB, MAST3, PTK6, PRKRA, CHRM1, NPR1, PRKD2, SIK1, HCAR3, CACNB3, OR1L8, MAPK9, PTGDR, BRSK2, GPR27, KCNJ14, GUK1, IRAK1, PRPS2, PRKCA, DYRK2, KCNMB3, RPS6KA6, GALK2, ULK3, CDK1, MAP2K1, NAGK, PFKM, IP6K3, CAMK2G, NMRK1, PRPS1, OR2A5, ULK2, TRIB2, TRPV5, GPRC5D, FYN, HCK, RPS6KA3, GRIN3A, GRIN1, CSNK1G1, SRPK1, CDK20, CSNK1D, CSNK1E, IPMK, CDKL3, ABL2, FZD9, PRKACG, PIKFYVE, PAK4, PIM3, C5AR2, CCR2, RAF1, BDKRB1, OR13A1, CDC7, HCN2, SPHK1, CSNK1G2, SIK3, STK24, HK2, EPHA4, MAP2K4, MLKL, RIOK1, EEF2K, ROR2, CELSR1, OR56B1, PRKAA1, LATS2, ERN1, AKT2, MAP3K12, NUAK2, ERBB4, S1PR4, RIPK4, PI4KB, ADGRA3, KCNJ15, OR52K2, PANX1, TYK2, TMEM63B, FZD7, MAPK14, OR5B2, CDK7, CXCR3, PFKFB3, STK17B, KCNQ1, PHKA2, TRPC4, NEK10, COQ8A, CHRNA2, FER, OR5D18, OR10J1, LRRC38, PRKX, CMKLR2, CRHR1, CDK14, CDK18, OR51S1, KCNK12, P2RX7, ADORA2A, ULK1, TRPM6, ADGRG1, PTGER4, HTR3A, SPEG, FES, RIPK3, ADORA2B, ORAI1, BMPR2, BTK, HTR7, KISS1R, EIF2AK1, ADRA1B, MOK, BUB1B, OR6B1, OR9G1, BMX, OPRK1, BMP2K, ZAP70, CSNK1G3, OR2T35, STK35, PKN2, F2R, PTH1R, CHKA, AK8, NMRK2, PIEZO1, GALR2, EPHB6, ACVR2B, RIOK2, ARAF, P2RY2, MLC1, AURKC, CCR3, DYRK1A, PTK7, GRM3, OXSR1, SCN9A, ABL1, TMC4, UCK2, CACNB4, KCNIP2, CACNG6, PRKCQ, CNGA3, CLIC4, GPRC5B, RPS6KA5, MAP3K5, DYRK1B, OR13C5, AKT1, LPAR1, NRBP2, AGTR2, DGKA, PTK2, TAS2R43, TAS2R41, DDR1, DCLK1, STRADA, LMTK1, KCNN4, BEST1, P2RY6, HK3, CSNK2A2, S1PR5, CACNA1A, PASK, HTR3D, P2RX2, KCNIP3, NEK3, BCKDK, HTR2A, TSSK3, CLK3, STK32C, RYR2, PDK2, SGK2, CACNA1D, OR2W3, IGF1R, TMC6, KIT, OR4C16, MINK1, GPR176, NEK11, PFKFB2, KCNJ9, OR4C45, NRK, VRK3, STK38L, PRKCE, CLCN3, CACNA1H, KCND1, AK4, OR1K1, PRKCI, EDNRB, OR11G2, GPR156, GRIA3, OR2B3, KSR1, PTGIR, ROCK2, ACVR1, TRPV2, PIK3CG, CXCR5, DSTYK, TBXA2R, PINK1, LTB4R, PLK4, CCR7, MAPK1, TAB1, ERBB3, CALHM2, ADGRL1, OR10P1, CLIC5, FFAR1, SCN2B, GPR63, TESK1, BUB1, PIK3R1, STK40, SNRK, NME4, GAK, NADK2, DAPK2, TIE1, GPR26, KCNK1, TRPM4, GPR183, KCNAB2, OR10Q1, MARK2, KCNAB3, CSF1R, KCNB2, OR6V1, OR11L1, OR8H3, CACNG8, TNK2, VRK1, EPHB2, SYK, TAF1, GRM5, PRKAB1, GRIN3B, GPR107, KCNH6, TTYH3, S1PR3, CDK17, NRBP1, TK2, DDR2, KCNJ10, TLK1, TPK1, KCNJ13, NPY2R, MERTK, PFKL, FPR3, PIK3CA, CSNK1A1L, GRIK2, OR52N2, CACNA2D3, GPR18, OR1L4, PRKACB, MAPK13, EPHA10, GPR135, EPHA3, GRIN2C, AKT3, ITPK1, PDK1, CATSPER3, KCNJ8, CDK8, SCN3A, ITPR1, NPBWR2, MKNK1, CAMK2D, DRD4, PAK1, OR1L3, GRM2, FXYD6, RIOK3, KCNH4, RPS6KA1, TEC, IKBKE, DGUOK, CACNA1C, GPER1, P2RX1, KCNK4, MAK, CDC42BPB, CHRNB3, TMC8, KCNQ3, ETNK1, FFAR3, KCNK17, PKLR, SRPK2, CHUK, AK1, OR56B4, ACKR3, DRD5, MAP3K4, PRKCH, LPAR5, PHKG1, ZACN, PAK5, SCTR, SCN1B, HTR6, SCYL3, OR52A5, CCR10, PIP4K2C, FXYD7, CDK12, PCK2, GPR153, GRIN2A, TMEM63A, ADRB2, FASTK, ADORA3, PRP4K, GPR173, OR4D6, CX3CR1, PANK3, MAST4, CAMK2B, MCOLN2, TAS2R3, P2RX5, PSTK, GRK5, GPR139, PKN1, CHRNA1, CACNA1I, ADGRG7, CHRNG, CHRNB1, OR52B6, ITPKA, P2RX4, MAPK8, IKBKB, OR51G2, HRH2, TTN, KCNJ5, TMEM38A, PKDCC, EPHB4, ITPKC, AK5, KCNK3, ACVRL1, CALHM1, RBKS, GPR20, SCN2A, ADRA1D, TRIB1, PGK2, KCNN3, BEST3, NME1, STK39, SGK3, MUSK, CDK6, SLK, OPN3, ITPR3, RGR, LRRK1, P2RY12, OR2B2, PRKAG1, CELSR3, SLC26A1, HCRTR2, TP53RK, TNNI3K, NEK8, PXK, FPR1, PDK4, PIM1, CSK, IRAK2, PDGFRA, GABRE, ADGRG5, RPS6KB2, PANK2, KCNE3, GPR4, GLRA1, DAPK1, ADK, JAK3, TAS2R5, MAP3K14, KCNK15, GPHRB, IKBKG, PAK2, MATK, PLK3, P2RY11, ATR, CXCR1, VN1R2, BMPR1A, CAMK1, TGFBR2, PKM, DAPK3, VRK2, PDK3, LIMK2, PAK3, TSSK6, OR6K2, OPRL1, GPR162, TRIO, LPAR2, AXL, OR4C3, MKNK2, AK6, RPS6KB1, HK1, TXK, GPR68, OR8U3, ANO6, GLP1R, TESK2, DGKH, KCNS2, NME3, MAPKAPK3
Column: Table1.xlsx-S10_E4-Symbol; Table1.xlsx-S10_E5-Symbol

Paper: PMC12318984 (part 2 of 6)
